Gene lists read by software from the paper's tables and supplementary files (Rummagene). Names were converted to human gene symbols, whatever the organism studied; row order is not kept.

Genes (11): AGTR1, ACE2, PIK3R1, ATP6AP2, TGFB1, AGT, SERPINE1, REN, ACE, ACTB, VEGFA
Column: ec-5-9.nxml--Official_gene_symbol
Caption: probes for optimum use on FFPE samples (amplicon length of <100 bp, listed in **Table 1**)  Primers and real-time PCR conditions used for the genes analysedACE1ACE2ACTBAGTAGTR1ATP6AP2PIK3R1RENSERPINE1TGFB1VEGFA

Paper: PMC5302162
